Source: Rummagene, which extracts columns of genes from supplementary tables. Genes are given as human symbols even where the study used another organism, and not in the table's order.

Genes (1757): ABAT, ABCA13, ABCA5, ABCC5, ABHD11, ABHD12B, ABHD2, ABI1, ABI2, ABITRAM, ABL2, ACAP1, ACAT1, ACKR4, ACLY, ACSS1, ACTR2, ACTR6, ACYP1, ADA2, ADD3, ADGB, ADGRE5, ADGRF1, ADH6, ADPRS, ADSS2, AFDN, AGBL2, AGBL5, AGPAT3, AGPAT5, AGR2, AGR3, AGTRAP, AHNAK2, AHSA1, AIMP1, AK7, AK8, AK9, AKAP14, AKAP9, AKNA, AKR7A2, ALCAM, ALDH1A1, ALDH1L1, ALDH3B1, ALDH9A1, ALKBH5, ALMS1, ALOX15, AMPD3, AMZ2, ANAPC15, ANAPC5, ANKDD1B, ANKMY1, ANKRD13D, ANKRD26, ANKRD35, ANKRD37, ANKRD42, ANKRD45, ANKRD54, ANKRD65, ANKRD66, ANKUB1, ANKZF1, ANXA1, ANXA11, ANXA7, APCDD1, APOBEC4, APOD, APOO, APPL2, ARB2A, ARHGAP18, ARHGAP32, ARHGAP39, ARHGAP4, ARL3, ARL4A, ARL6, ARL6IP4, ARLN, ARMC2, ARMC3, ARMH1, ARPC3, ARSD, ASB1, ASL, ASXL2, ATG9B, ATOSA, ATOX1, ATP2A2, ATP2C2, ATP5F1A, ATP5F1E, ATP5IF1, ATP5MC2, ATP5ME, ATP5MF, ATP5MG, ATP5MJ, ATP5MK, ATP5PF, ATP5PO, ATP6AP1, ATP6V1D, ATP9A, ATXN10, ATXN2, ATXN7L3B, AURKAIP1, AUTS2, AZI2, AZIN1, AZU1, B2M, B3GALT4, B3GNT5, B9D1, B9D2, BAALC, BAD, BAIAP2, BAIAP2L1, BAIAP3, BANF1, BASP1, BBIP1, BBLN, BBOF1, BBS1, BBS2, BBS4, BBS9, BCAS1, BCAS3, BCCIP, BCL2L1, BCO2, BDH1, BECN1, BEST4, BICDL2, BIK, BLOC1S1, BOLA3, BORCS7, BPHL, BPTF, BRD3OS, BROX, BTBD3, BUD23, BUD31, C10orf67, C10orf95, C11orf16, C11orf97, C12orf75, C16orf46, C1GALT1C1, C1orf141, C1orf87, C20orf96, C21orf58, C22orf15, C22orf23, C22orf39, C2orf81, C4orf33, C5AR1, C5orf15, C6, C6orf118, C6orf132, C6orf52, C7orf57, C8orf76, C9orf72, CAB39, CABCOCO1, CACNG6, CACYBP, CALM1, CALM2, CALM3, CALML4, CAMK1D, CAMSAP1, CAP2, CAPN2, CAPRIN1, CAPS, CAPS2, CAPSL, CARF, CARHSP1, CARS1, CASP7, CAST, CASZ1, CATIP, CATSPERD, CATSPERE, CAVIN3, CBX5, CBY1, CC2D2A, CCAR1, CCDC125, CCDC138, CCDC146, CCDC148, CCDC157, CCDC17, CCDC170, CCDC181, CCDC190, CCDC191, CCDC24, CCDC25, CCDC28A, CCDC33, CCDC34, CCDC39, CCDC40, CCDC57, CCDC60, CCDC66, CCDC69, CCDC74A, CCDC74B, CCDC78, CCDC80, CCDC81, CCDC88B, CCDC88C, CCDC89, CCHCR1, CCL15, CCL28, CCN2, CCNA1, CCNDBP1, CCNY, CCP110, CCT4, CCT5, CCT6A, CCT6B, CCT7, CCT8, CD164, CD164L2, CD24, CD4, CD59, CDC16, CDC26, CDH1, CDH26, CDHR3, CDHR4, CDS1, CELF1, CELSR1, CENPM, CEP104, CEP126, CEP131, CEP162, CEP19, CEP290, CEP350, CEP41, CEP43, CEP83, CEP89, CEP97, CERKL, CERS6, CES1, CES2, CES4A, CETN2, CETN3, CFAP100, CFAP107, CFAP119, CFAP126, CFAP141, CFAP144, CFAP157, CFAP161, CFAP184, CFAP20, CFAP206, CFAP20DC, CFAP210, CFAP221, CFAP251, CFAP263, CFAP276, CFAP298, CFAP299, CFAP300, CFAP36, CFAP410, CFAP43, CFAP44, CFAP45, CFAP46, CFAP47, CFAP52, CFAP53, CFAP54, CFAP57, CFAP58, CFAP65, CFAP69, CFAP70, CFAP73, CFAP74, CFAP77, CFAP90, CFAP91, CFAP95, CFAP96, CFDP1, CGN, CHCHD1, CHCHD10, CHCHD2, CHCHD5, CHCHD6, CHD4, CHLSN, CHMP2A, CHMP4A, CHMP5, CHST6, CHST9, CHURC1, CIAO1, CIB1, CIBAR1, CIBAR2, CIMAP1B, CIMAP3, CIMIP1, CIMIP2B, CIMIP6, CIPC, CIRSR, CISD1, CITED4, CKB, CKLF, CLBA1, CLCN3, CLDN3, CLDN7, CLHC1, CLIC1, CLIC6, CLIP1, CLMN, CLOCK, CLSTN1, CLTA, CLTC, CLXN, CMIP, CMPK1, CMTM4, CMTM6, CNDP2, CNIH2, CNOT1, CNOT11, CNOT6, CNTD1, CNTRL, COA3, COA5, COL21A1, COMMD3, COMMD6, COMMD8, COPB2, COPRS, COPS6, COPS8, COPS9, COQ4, COX14, COX17, COX5A, COX6A1, COX6B1, COX6C, COX7A2, COX7B, COX7C, COXFA4, CPLANE1, CPSF2, CRACDL, CRIP1, CRIP2, CRISPLD1, CROCC, CRY2, CSPP1, CST6, CSTF3, CSTPP1, CTBP2, CTBS, CTNNA1, CTNNAL1, CTSL, CTSS, CTXN1, CUEDC1, CUTA, CYB561, CYB5D1, CYBA, CYP4B1, CYSTM1, CYTH2, DAAM1, DALRD3, DAPP1, DAW1, DAZAP2, DCBLD2, DCDC1, DCDC2B, DCTN3, DDB1, DDR1, DDX17, DDX3X, DDX42, DEGS2, DEMA1, DENND2B, DENND6B, DERL3, DGCR6, DGCR6L, DGKH, DGUOK, DHRS9, DHX30, DHX32, DHX40, DHX57, DIAPH2, DIDO1, DIXDC1, DLEC1, DMAC1, DMKN, DMWD, DNAAF1, DNAAF10, DNAAF11, DNAAF19, DNAAF2, DNAAF3, DNAAF4, DNAAF5, DNAAF6, DNAAF8, DNAH1, DNAH10, DNAH11, DNAH12, DNAH2, DNAH3, DNAH5, DNAH6, DNAH7, DNAH9, DNAI1, DNAI2, DNAI3, DNAI4, DNAI7, DNAJA1, DNAJA4, DNAJB13, DNAJB6, DNAJC10, DNAJC16, DNAL1, DNAL4, DNALI1, DNER, DNPH1, DOC2A, DPCD, DPM1, DPM3, DPY30, DRAM2, DRC1, DRC10, DRC11, DRC12, DRC2, DRC3, DRC4, DRC7, DRC8, DRC9, DSP, DSTN, DTHD1, DTX2, DTX3, DUOX1, DUSP14, DUSP18, DYDC1, DYDC2, DYNC2H1, DYNC2I1, DYNC2I2, DYNC2LI1, DYNLL1, DYNLRB1, DYNLRB2, DYNLT1, DYNLT2B, DYNLT4, DYNLT5, DYRK1B, DZIP1, DZIP1L, DZIP3, EAPP, EBNA1BP2, ECI1, ECRG4, ECT2L, EEF1AKMT1, EEIG1, EFCAB10, EFCAB11, EFCAB12, EFHB, EFHC1, EFHC2, EFHD2, EHBP1L1, EHF, EIF2S2, EIF4G2, EIF4G3, EIF5, EIPR1, ELF1, ELK3, ELMOD2, ELOB, ELOC, EMB, EMC2, EMC6, EMG1, ENAH, ENDOG, ENKD1, ENKUR, ENPP4, ENPP5, EP400, EPB41L1, EPB41L4B, EPPIN, ERBB4, ERCC1, ERCC3, ERCC4, ERGIC3, ERH, ERICH2, ERICH3, ERICH5, ERLEC1, ERLIN2, ERLN, ESPN, ESYT2, ETFB, ETNK1, EVI5, EVL, EXOC5, EXOSC4, EZR, F11R, FABP6, FAIM, FAM107B, FAM120A, FAM13A, FAM161A, FAM174A, FAM216B, FAM221A, FAM227A, FAM229B, FAM47E, FAM50B, FAM81B, FANCF, FANK1, FAXDC2, FBRS, FBXL13, FBXL2, FBXL5, FBXO15, FBXO36, FBXW9, FCF1, FDXR, FGF14, FGGY, FHAD1, FHOD1, FIBP, FIS1, FLACC1, FNDC11, FOCAD, FOXA1, FOXC1, FOXJ1, FOXO3, FOXP1, FRMPD2, FSD1L, FTO, FUZ, FXR1, FXYD1, FXYD3, FYB2, FZD6, GABARAP, GABARAPL2, GADD45GIP1, GALNS, GAPVD1, GAR1, GAS2L2, GAS7, GBP6, GCC2, GCHFR, GCLC, GCLM, GEMIN6, GET1, GFER, GFM2, GFOD2, GID8, GIPC2, GIPR, GK, GK5, GLB1L, GLE1, GLIPR2, GLIS3, GLT8D1, GLYR1, GMDS, GMPPB, GMPR2, GNA11, GNA14, GNAL, GNAQ, GNAS, GNB2, GNG12, GNS, GOLM1, GOLM2, GOLPH3, GOLPH3L, GON7, GPATCH1, GPBP1, GPR107, GPR162, GPX1, GPX4, GPX8, GRIN3B, GSDMD, GSTA1, GSTA2, GSTP1, GTF2A2, GTF2H5, GTF3C1, GTF3C6, H1-10, H1-2, H2AC8, H2AJ, H2AZ2, H2BC12, H2BC21, H2BC5, HACD3, HACD4, HAGHL, HDGF, HDLBP, HEBP2, HECTD1, HES2, HES6, HHLA2, HIBADH, HILPDA, HINT1, HINT2, HIPK1, HMGB2, HMGN2, HMGN3, HMGN5, HNRNPC, HNRNPF, HOATZ, HRAS, HS3ST6, HSBP1, HSD11B1L, HSP90AA1, HSP90AB1, HSP90B1, HSPA8, HSPBP1, HSPD1, HSPE1, HSPH1, HYDIN, IARS2, ICA1L, ICMT, IDH2, IDH3A, IDNK, IDS, IFT122, IFT140, IFT172, IFT20, IFT22, IFT25, IFT27, IFT38, IFT43, IFT46, IFT52, IFT54, IFT56, IFT57, IFT70A, IFT74, IFT80, IFT81, IFT88, IFTAP, IGF1R, IGFBP2, IGFBP5, IGFBP7, IK, IL5RA, INHBB, INO80C, INTS10, INTS11, IP6K1, IPO4, IQANK1, IQCB1, IQCE, IQCH, IQCK, IQUB, IRF2, IRF6, IRF9, IRX3, ISCA1, ISCA2, ISCU, ISG15, ITGB4, ITGB8, JHY, JKAMP, JOSD2, JPT1, KANSL1L, KATNAL2, KATNB1, KATNIP, KAZN, KBTBD4, KCNE1, KCNE3, KCNH3, KCNRG, KCTD1, KCTD12, KDM1B, KDM2A, KDM3B, KIAA0232, KIAA1671, KIAA2012, KIAA2013, KIF19, KIF21A, KIF27, KIF3A, KIF3B, KIF5B, KIF9, KIFAP3, KLHDC10, KLHDC9, KLHL6, KNDC1, KPNA3, KPNA6, KRT23, KRT80, KTN1, L3MBTL2, LAMTOR2, LAMTOR4, LAMTOR5, LAP3, LARP1, LARP6, LARP7, LARS1, LASP1, LCA5, LCA5L, LCOR, LDHB, LDLRAD1, LEKR1, LENG8, LEPROTL1, LGALS3, LIAT1, LIMK2, LIMS1, LKAAEAR1, LMLN, LMNTD1, LMO2, LOC728392, LRIG1, LRP11, LRP8, LRRC10B, LRRC18, LRRC23, LRRC34, LRRC4, LRRC45, LRRC46, LRRC49, LRRC56, LRRC58, LRRC61, LRRC71, LRRC73, LRRC74B, LRRIQ1, LRRIQ3, LRTOMT, LRWD1, LSM3, LSM4, LSM5, LXN, LY6G5C, LYL1, LYRM2, LYRM7, LYSMD2, LZTFL1, MACC1, MAGIX, MAK, MAP1A, MAP1B, MAP1LC3A, MAP3K19, MAP3K2, MAP6, MAP9, MAPK15, MAPK8IP1, MAPRE3, MARCHF10, MARCHF6, MARCKS, MAT2B, MATCAP2, MATR3, MAVS, MAZ, MB, MBD2, MBOAT1, MBTPS1, MCAT, MDH1, MDH1B, MDM2, ME3, MEAF6, MED25, MED31, MEIG1, METRN, METTL26, METTL27, METTL5, MFSD6, MGAT5, MGMT, MGST2, MGST3, MICOS10, MICOS13, MIF, MIMS2, MIPEP, MISP, MKKS, MKS1, MLF1, MLXIP, MMADHC, MMP24OS, MNAT1, MNS1, MOK, MORF4L1, MORF4L2, MORN1, MORN2, MORN3, MORN5, MPC2, MPDZ, MPLKIP, MRLN, MRNIP, MROH1, MROH9, MRPL13, MRPL18, MRPL20, MRPL22, MRPL23, MRPL40, MRPL41, MRPL43, MRPL47, MRPL51, MRPL53, MRPL54, MRPL57, MRPS16, MRPS18C, MRPS21, MRPS28, MRPS31, MRPS33, MS4A8, MSH3, MT3, MTCH2, MTF1, MTIF3, MTMR2, MTMR6, MTSS1, MTSS2, MTURN, MTX1, MTX2, MUC12, MUC15, MUC16, MUC20, MUC4, MVP, MYB, MYCBPAP, MYCT1, MYEF2, MYG1, MYH14, MYLK, MYO1E, MYO5B, MZF1, NAA20, NAA38, NACC2, NANS, NAP1L1, NAP1L4, NARF, NARS1, NAT1, NAT14, NBEA, NBR1, NCF2, NCK2, NDFIP2, NDUFA1, NDUFA11, NDUFA13, NDUFA2, NDUFA3, NDUFA7, NDUFA8, NDUFAB1, NDUFAF3, NDUFB1, NDUFB10, NDUFB2, NDUFB3, NDUFB5, NDUFB6, NDUFB7, NDUFB8, NDUFC1, NDUFC2, NDUFS3, NDUFS6, NDUFS8, NEDD8, NEK1, NEK10, NEK11, NEK4, NELFE, NET1, NFIA, NFU1, NGRN, NHERF1, NHLRC4, NHSL3, NICOL1, NIN, NIPBL, NIT2, NME5, NME7, NMRAL1, NOP10, NOSIP, NPHP1, NPTN, NQO1, NR2F2, NR2F6, NSFL1C, NSMCE1, NSUN7, NT5C3A, NUCB2, NUDC, NUDCD2, NUDT14, NUDT2, NUDT5, NUP50, NWD1, OAZ1, OCEL1, OCIAD2, ODAD1, ODAD2, ODAD3, ODAD4, ODF2, ODF2L, OGFOD2, OMA1, ORAI2, ORC4, ORMDL2, OSBPL6, OSCP1, OTUD4, P4HTM, PACRG, PAIP2, PALMD, PAPOLA, PARK7, PARVA, PCDH7, PCM1, PCNX4, PCSK5, PCYT2, PDCD6, PDCD6IP, PDIA4, PDLIM4, PDPK1, PERP, PEX11G, PEX16, PEX39, PEX6, PFDN5, PFN2, PGLS, PGM2L1, PHF11, PHIP, PHTF1, PIERCE1, PIERCE2, PIGP, PIH1D2, PIN1, PIN4, PINLYP, PIR, PITPNM1, PITX1, PKD1, PKIB, PKIG, PKN1, PLA2G10, PLAAT2, PLAAT3, PLAAT4, PLAC8, PLCH1, PLEKHA5, PLEKHB1, PLEKHG7, PLEKHS1, PLPP2, PLPP5, PLPPR3, PLXNB1, PLXNB2, PNKD, PNKP, PNMA1, PNPLA4, POC5, POFUT2, POLD2, POLR2A, POLR2I, POMP, POP4, POP5, PPID, PPIL6, PPOX, PPP1CB, PPP1R14C, PPP1R16A, PPP1R2, PPP1R36, PPP1R42, PPP1R7, PPP2CB, PPP4R3B, PPP6R1, PRDX1, PRDX3, PRDX5, PRKAR1A, PRKCE, PRMT5, PROM1, PRPF6, PRR13, PRR15, PRR29, PRR7, PRRG4, PRRT3, PRSS12, PRUNE2, PSCA, PSD3, PSENEN, PSIP1, PSMA4, PSMA5, PSMB1, PSMB10, PSMB3, PSMB4, PSMB5, PSMB7, PSMB9, PSMD10, PSMD4, PSMD6, PSMD9, PSMG3, PTBP3, PTGES3, PTGR1, PTPMT1, PTPN18, PTPN3, PTPRF, PTPRN2, PTPRT, PTRHD1, PUDP, PUM2, PWWP2B, PXN, PYCARD, PYCR2, PZP, RAB11A, RAB11FIP4, RAB36, RABGAP1L, RABL2A, RABL2B, RABL6, RAC1, RAD50, RAD9A, RALB, RALBP1, RALGAPA2, RALGAPB, RAMP1, RANBP9, RASGEF1B, RB1CC1, RBKS, RBM20, RBM24, RBM27, RBM38, RBM43, RBM47, RBX1, RCAN3, REC8, REPIN1, REST, REXO2, RFX2, RFX3, RGS22, RHOU, RHPN1, RHPN2, RIBC1, RIBC2, RIIAD1, RIPOR2, RNF6, RNPEP, ROMO1, ROPN1L, RP1, RPA3, RPGR, RPGRIP1L, RPL26L1, RPL36AL, RPL39L, RPP38, RPRD2, RPS27L, RRAD, RRAGA, RRP12, RSPH1, RSPH14, RSPH3, RSPH4A, RSPH9, RTP4, RTRAF, RUNX1, RUVBL1, RUVBL2, S100A11, SAMD15, SAMHD1, SANBR, SAP18, SAP30, SARAF, SATB1, SAXO2, SAXO4, SAXO6, SBNO1, SCAMP4, SCAND1, SCCPDH, SCGB2A1, SCRN1, SDCCAG8, SDHC, SEC14L1, SEC14L3, SELENOH, SELENOW, SEMA3C, SEPTIN7, SEPTIN9, SERF2, SERPINB6, SERPINI2, SERTAD2, SETX, SF3A1, SF3B2, SF3B5, SF3B6, SFXN3, SGSM3, SH3BGRL2, SH3D19, SHOC2, SHROOM3, SIGIRR, SIVA1, SIX1, SIX4, SKP1, SLAIN2, SLC22A23, SLC22A4, SLC25A14, SLC25A24, SLC25A29, SLC25A36, SLC25A4, SLC27A2, SLC30A5, SLC35A2, SLC35A3, SLC44A4, SLC4A11, SLC51B, SLC6A6, SLC6A9, SLC7A2, SLFN13, SLTM, SMAD4, SMAP2, SMARCA2, SMARCA4, SMDT1, SMIM14, SMIM19, SMIM22, SMIM26, SMIM5, SMKR1, SMPD2, SMPD3, SMYD2, SNAPC1, SNCAIP, SNORC, SNRNP25, SNRPD1, SNRPD2, SNRPE, SNRPG, SNTN, SNW1, SNX14, SNX29, SOAT1, SOD1, SORBS2, SOX2, SPA17, SPACA9, SPAG1, SPAG16, SPAG17, SPAG6, SPAG7, SPAG8, SPATA17, SPATA18, SPATA24, SPATA33, SPATA4, SPATA6, SPATA6L, SPATA7, SPATS1, SPATS2L, SPCS1, SPEF1, SPEF2, SPG11, SPMIP6, SPNS1, SPPL2B, SPTLC2, SQLE, SRA1, SRD5A2, SRD5A3, SRGAP3, SRI, SRP14, SRPK2, SS18, SSB, SSBP1, SSBP3, SSBP4, SSNA1, SSRP1, ST13, ST6GALNAC1, ST6GALNAC2, ST6GALNAC6, STAG3, STAU1, STIM2, STIMATE, STING1, STIP1, STK11IP, STK33, STK36, STK40, STMND1, STMP1, STOML2, STOML3, STOX1, STPG1, STRBP, STUB1, STX16, STYXL1, SUB1, SUDS3, SUGP2, SUGT1, SUN1, SURF2, SYAP1, SYBU, SYNE1, SYNE2, SYNGAP1, SYT8, SYTL1, SYTL2, SYTL3, TACC2, TAGLN3, TAX1BP1, TBC1D8, TBCA, TBCB, TBL1XR1, TCP1, TCTN1, TEAD1, TECR, TEDC1, TEKT1, TEKT2, TEKT3, TEKT4, TENT4B, TEX26, TEX9, TFDP1, TFF3, TFPT, THOC7, THYN1, TIMM13, TIMP4, TIPE1, TIPRL, TJP2, TJP3, TLCD2, TLE5, TM9SF1, TM9SF2, TMBIM6, TMC4, TMC5, TMED10, TMEM107, TMEM121, TMEM123, TMEM131, TMEM14B, TMEM154, TMEM160, TMEM190, TMEM212, TMEM218, TMEM219, TMEM231, TMEM232, TMEM254, TMEM256, TMEM258, TMEM40, TMEM45B, TMEM50B, TMEM59, TMEM67, TMEM68, TMF1, TMT1A, TNFRSF19, TNRC6B, TOB2, TOGARAM1, TOGARAM2, TOMM34, TOMM6, TP53AIP1, TP53BP1, TP53INP1, TP53INP2, TP73, TPGS1, TPGS2, TPPP, TPPP3, TPR, TPRG1L, TRADD, TRAK1, TRAPPC2L, TRAPPC5, TRIM2, TRIM29, TRIM37, TRIM41, TRIM44, TRIP12, TRIP13, TRIR, TRIT1, TRMT1L, TRPT1, TRPV4, TSG101, TSGA10, TSLIG3C, TSNAXIP1, TSPAN1, TSPAN19, TSPAN2, TSPAN3, TSPAN6, TSPYL4, TSTD1, TTC12, TTC16, TTC21A, TTC21B, TTC29, TTC3, TTC32, TTC39C, TTC5, TTC9, TTF1, TTLL10, TTLL5, TUBA1A, TUBA4B, TUBB4B, TUBGCP2, TUFM, TULP3, TUSC2, TUSC3, TWF1, TXLNB, TXN, TXNL4A, TXNRD1, TYMP, UACA, UBA1, UBAC1, UBALD2, UBB, UBE2A, UBE2H, UBE2L3, UBE2T, UBE3D, UBL3, UBL5, UBR5, UBXN10, UBXN11, UBXN4, UCP2, UFC1, UGCG, UGDH, ULK4, UNC119B, UNC93B1, UPF1, UPF3A, UQCC3, UQCR11, UQCRC1, UQCRQ, USP10, USP16, USP2, USP22, USP43, USP51, USP7, USP9X, UXT, VAMP8, VCAN, VCF2, VCP, VDAC3, VEZF1, VGLL4, VILL, VPS13C, VPS35, VRK1, VRK3, VSTM2L, VWA3A, VWA3B, VWA5A, WARS1, WASHC3, WDFY1, WDR13, WDR19, WDR24, WDR35, WDR38, WDR45B, WDR49, WDR54, WDR73, WDR90, WDR93, WDTC1, WFDC3, WFDC6, WNK1, WRAP53, WRNIP1, XPNPEP3, XPO1, XRCC1, XRN2, XRRA1, YWHAE, YWHAH, ZBBX, ZBED11, ZBTB18, ZBTB44, ZC2HC1A, ZC2HC1C, ZC3H6, ZCRB1, ZCWPW1, ZDHHC1, ZFHX2, ZFP90, ZKSCAN1, ZMAT2, ZMYND10, ZMYND12, ZNF106, ZNF264, ZNF273, ZNF3, ZNF33A, ZNF33B, ZNF428, ZNF440, ZNF524, ZNF609, ZNF652, ZNF664, ZNF688, ZNHIT1, ZNHIT2, ZSCAN18
Column: NIHMS1624031-supplement-1624031_Supp_Tab4.xlsx-Cluster_3-Proximal_Ciliated
Caption: SCN7A and glutamate receptor GRIA1 suggest alveolar fibroblasts are excitable cells with glutamatergic input (**Supplementary Table 4**)

Genes (577): ABI3BP, ACSL3, ACTG1, ACTR3, ADH1C, ADM, ADRB2, AHCY, ALDH1A3, ALDH3A1, ALDH3A2, ALDH7A1, ALDOA, AMD1, ANKRD12, ANP32B, ANXA1, ANXA2, AOPEP, APOD, APP, AQP3, ARF4, ARF6, ARG2, ARHGEF35, ARID5A, ARID5B, ARL4D, ARPC2, ARRDC3, ATF3, ATF4, ATP1B3, AXL, BAG3, BASP1, BAZ1A, BCAM, BEX4, BHLHE40, BLCAP, BNIP3, BRIX1, BST2, BTF3, BTG2, BZW1, C12orf57, C1R, C1S, CALD1, CAPN1, CAPNS2, CAVIN2, CBR1, CCL2, CCL20, CCN1, CCN2, CCND2, CCNI, CCNL1, CCT2, CCT4, CCT6A, CD177, CD9, CD99, CDH3, CDK4, CEBPB, CEBPD, CFH, CFL1, CH25H, CIRBP, CLDN1, CLEC2B, CLK1, CLNS1A, CLU, CNBP, CNN2, COMMD6, COXFA4L2, CSDE1, CSNK1A1, CSRNP1, CSRP1, CSTA, CTNNB1, CTSB, CTSF, CXCL1, CXCL2, CXCL8, CYCS, CYP24A1, CYRIB, DCN, DDX18, DDX21, DDX5, DEK, DHRS3, DKK3, DLK2, DLL1, DNAJB6, DST, DUSP1, DUSP14, DUSP2, DUSP23, DUT, EDN1, EEF1A1, EEF1B2, EEF1D, EEF1G, EEF2, EFEMP1, EFEMP2, EFNA5, EFNB1, EGFR, EGR1, EIF1, EIF1AX, EIF1B, EIF2A, EIF3D, EIF3E, EIF3F, EIF3G, EIF3H, EIF3I, EIF3J, EIF3L, EIF3M, EIF4A2, EIF4A3, EIF4B, EIF5A, EIF5B, EML4, EMP1, EMP3, ENO1, EPAS1, EPHA2, ERRFI1, ETS2, EVA1C, EYA2, F3, FAF1, FAU, FBL, FBLN1, FBXO32, FGFBP1, FHL2, FKBP4, FLRT3, FOS, FOSB, FOSL1, FUCA1, FUS, FXYD5, G0S2, GADD45A, GAPDH, GJB2, GLTP, GLUD1, GNL1, GNL3, GPC1, GPC3, GPR87, GRINA, GSTO1, H3-3B, HAS3, HCAR2, HCAR3, HEXIM1, HMGA1, HMGB3, HMGN1, HNRNPA0, HNRNPA1, HNRNPA1L2, HNRNPAB, HNRNPC, HNRNPDL, HNRNPH1, HNRNPK, HNRNPM, HSP90AB1, HSPA8, HSPA9, HSPD1, ID1, IER2, IER3, IFI16, IFI27L2, IFITM1, IFITM2, IFITM3, IFNGR1, IGFBP2, IGFBP3, IGFBP4, IGFBP6, IGFBP7, IKBIP, IL33, ILF2, IMP3, IMPDH2, INPP1, IRF6, ISYNA1, ITGA2, ITGB4, ITM2B, ITM2C, JAM3, JUN, JUNB, KCNN4, KCTD1, KDSR, KHDRBS1, KLF10, KLF4, KLF5, KLK10, KRT15, KRT17, KRT4, KRT5, KRT6A, LAMB3, LAMP1, LAPTM4A, LBH, LDHA, LDHB, LGALS1, LGALS7, LGALS7B, LHFPL6, LIMA1, LITAF, LMNA, LMO4, LOXL4, LPAR6, LPCAT2, LRG1, LRRC8A, LRRFIP1, LTBP4, LUZP1, LYPD3, MACROD2, MAFF, MARCKS, MAT2A, MCL1, MDM2, METTL9, MIF, MORF4L1, MPZL2, MRFAP1, MRPS6, MT1E, MT1X, MT2A, MYADM, MYC, NAB2, NACA, NAMPT, NAP1L1, NDE1, NDFIP2, NDRG1, NECTIN1, NEDD9, NFE2L2, NFKBIA, NGFR, NHP2, NIFK, NME1, NOB1, NOP16, NOP53, NOP56, NOP58, NPM1, NPM3, NSG1, NSMCE3, NUCLEOLIN, NXT1, OAT, PA2G4, PABPC1, PALLD, PARP1, PDIA6, PDLIM1, PDLIM4, PDPN, PER2, PERP, PFKP, PFN1, PGAM1, PGK1, PHLDA1, PHLDA2, PHLDA3, PIM1, PIM3, PKM, PKP1, PLAT, PLAU, PLEKHA4, PLP2, PMAIP1, PNN, PNRC1, POLR1D, PPA1, PPP1R15A, PRMT1, PRNP, PRRC2C, PRXL2A, PXDC1, RAB34, RAB4A, RACK1, RAN, RAP2B, RASD1, RASSF10, RBM8A, RBMX, RCN1, RELB, RGS12, RHOB, RHOC, RMDN2, RNPS1, RPL10, RPL10A, RPL11, RPL12, RPL13, RPL13A, RPL14, RPL15, RPL17, RPL18, RPL18A, RPL19, RPL21, RPL22, RPL22L1, RPL23, RPL23A, RPL24, RPL26, RPL27, RPL27A, RPL28, RPL29, RPL3, RPL30, RPL31, RPL32, RPL34, RPL35, RPL35A, RPL36, RPL36A, RPL37, RPL37A, RPL38, RPL39, RPL4, RPL41, RPL5, RPL6, RPL7, RPL7A, RPL8, RPL9, RPLP0, RPLP1, RPLP2, RPS10, RPS11, RPS12, RPS13, RPS14, RPS15, RPS15A, RPS16, RPS17, RPS18, RPS19, RPS2, RPS20, RPS21, RPS23, RPS24, RPS25, RPS26, RPS27, RPS27A, RPS28, RPS29, RPS3, RPS3A, RPS4X, RPS4Y1, RPS5, RPS6, RPS7, RPS8, RPS9, RPSA, RPSA2, RRS1, RSL1D1, RSL24D1, S100A14, S100A16, S100A2, S100A8, S100A9, SCPEP1, SEPTIN7, SEPTIN9, SERBP1, SERPINB5, SERPINF1, SERTAD1, SFN, SFPQ, SGK1, SH3BGRL3, SINHCAF, SLC1A5, SLC25A6, SLC38A2, SLC39A1, SLC3A2, SLC43A3, SLC5A3, SNCG, SNRPB, SNRPD1, SNRPD2, SOCS3, SOD2, SOD3, SOX4, SOX9, SPINK5, SPOCK3, SRM, SRSF2, SRSF3, SRSF5, SRSF7, SSBP2, SSPN, ST13, STING1, STK17A, STOM, SYPL1, SYT8, SYTL1, TACSTD2, TAF1D, TAGLN2, TCEAL9, TCF4, TCP1, TENT5A, TFPI, TGFB1, TGFBI, TGIF1, THBD, TIMP1, TINAGL1, TKT, TLE3, TM2D3, TM4SF1, TM7SF3, TMED9, TMEM123, TMEM237, TNFAIP3, TNFRSF10B, TNFRSF12A, TNFRSF1A, TNFRSF21, TNIP2, TNNT3, TNS4, TOMM40, TP63, TPBG, TPI1, TPM1, TPM2, TPM4, TRA2B, TRAM1, TRIB1, TRIM47, TRIP10, TRIP6, TRMT10C, TRPV4, TSC22D1, TSLP, TUBA1C, TUBB, TUSC1, UBA52, UBALD1, UBC, UBE2D3, UBE2I, UBE2N, UCHL3, UGCG, UGDH, UQCRH, VDAC1, VDAC2, VSNL1, WDR43, WIPI1, WSB1, WTAP, WWTR1, YBX1, YBX3, YTHDF2, ZC3H12A, ZFAND5, ZFP36, ZFP36L1, ZFP36L2, ZNF385A, ZYX
Column: NIHMS1624031-supplement-1624031_Supp_Tab4.xlsx-Cluster_4-Basal
Caption: SCN7A and glutamate receptor GRIA1 suggest alveolar fibroblasts are excitable cells with glutamatergic input (**Supplementary Table 4**)

Genes (615): A4GALT, AAMP, ABCC5, ABHD14B, ABI1, ADAM28, ADH1C, ADH5, ADH7, ADORA2B, ADSS2, AGR2, AHCY, AHNAK, AKR1A1, ALDH1A1, ALDH2, ALDH3A1, ALDH3A2, ALDH7A1, ALDOA, ALKBH7, ALOX15, ANAPC16, ANP32B, ANXA1, AOPEP, AP1G2, AP2M1, APEX1, APP, APPL1, APRT, AQP3, AQP5, ARF5, ARG2, ARID5B, ARL4A, ARL4D, ARPC2, ASCL2, ASPH, ATP1B3, ATP5F1A, ATP5F1B, ATP5F1C, ATP5F1D, ATP5MC1, ATP5MC2, ATP5MC3, ATP5PB, ATP5PO, AVPI1, BAG1, BARD1, BBLN, BCAM, BCL11A, BCL7C, BEND5, BEX4, BHLHE40, BLCAP, BLOC1S2, BRK1, BTF3, C12orf57, C19orf33, C1QBP, CALML3, CAMK1D, CAMLG, CAPG, CAPN1, CAPN13, CAPNS2, CBR1, CCDC85B, CCNB1IP1, CCND1, CCNI, CCT3, CCT4, CCT7, CCT8, CD82, CD9, CDC42EP4, CDC42SE1, CDK4, CDKN2C, CHCHD10, CHD9, CHL1, CHP2, CHST9, CIRBP, CISD1, CKMT1A, CKMT1B, CLCA2, CLDN1, CLDN10, CLEC2B, CLMB, CLNS1A, CLSTN1, CLTA, CMTM7, CNBP, COMMD6, CORO1B, COX4I1, COX5A, COX5B, CSTA, CTSB, CTSC, CTSD, CYC1, CYP24A1, CYP26A1, CYP2J2, CYP2S1, DAPL1, DCTPP1, DDB2, DDIT4, DDOST, DDR1, DECR1, DEK, DHRS3, DLK2, DNAJC4, DPYSL3, DSC3, DUSP1, DUT, EBPL, ECE1, ECI1, EEF1A1, EEF1B2, EEF1D, EEF1G, EEF2, EGFR, EHF, EID1, EIF2A, EIF2S3, EIF3D, EIF3E, EIF3F, EIF3G, EIF3H, EIF3I, EIF3K, EIF3L, EIF3M, EIF4A2, EIF4B, EIF4H, ENO1, ENSA, EPAS1, EPHX1, ETHE1, EYA2, F3, FAF1, FAM107A, FAM162A, FAM3B, FAM3D, FBL, FBLN1, FBXO32, FCGRT, FERMT1, FGFR3, FHL2, FIBP, FMO2, FOXN3, FUCA1, FXYD3, GAMT, GAPDH, GATD3, GCHFR, GDI2, GHITM, GLTP, GLUD1, GLUL, GMNN, GPR87, GPX1, GRAMD2B, GRHPR, GRTP1, GSTK1, GSTP1, GYPC, H1-0, H2AZ1, HADHA, HADHB, HAUS4, HCAR2, HDAC1, HERPUD1, HES1, HES4, HEY1, HIGD2A, HINT1, HLF, HMGA1, HMGB1, HMGB3, HMGN1, HMGN3, HNMT, HNRNPA1, HNRNPA3, HNRNPK, HNRNPM, HOOK1, HS3ST1, HSD17B10, HSPA2, IFI16, IFITM10, IGBP1, IGFBP2, IGFBP3, IGFBP4, IGFBP6, IL33, IMPDH2, INKA1, IRAG2, IRF2BP2, ISLR, ISOC2, ISYNA1, ITGA2, ITGB4, ITM2B, JPT1, JUNB, JUP, KARS1, KAT2A, KCTD1, KIF21A, KLF5, KLK11, KMT2E, KRCC1, KRT15, KRT17, KRT19, KRT5, LAMP1, LARP6, LAYN, LDHB, LDLRAP1, LGALS3BP, LGALS7B, LGALS8, LIMA1, LIME1, LMO4, LPAR6, LRATD1, LRIG3, LSM2, LSP1, LY6E, MAGED2, MANBAL, MARCKS, MDH1, MDH2, MDK, MEIS2, METTL5, MGST1, MGST2, MIB2, MICALL2, MIMS2, MLF2, MMP10, MPST, MRPL4, MRPL40, MRPS26, MRTFB, MT1X, MTSS1, MYL6B, NACA, NAP1L1, NAP1L4, NAPRT, NASP, NCOA4, NDRG2, NDUFA10, NDUFA8, NDUFA9, NDUFB5, NDUFS2, NDUFS4, NDUFS7, NDUFV1, NET1, NFE2L2, NFIA, NFIB, NFIC, NHERF1, NHP2, NIPSNAP2, NOB1, NOP53, NPM1, NPM3, NSG1, NSMCE1, NT5C, NTS, NUCKS1, NUCLEOLIN, NUDT8, OAF, OAT, OLA1, ORAI3, OXA1L, P4HB, PABPC1, PABPC4, PAFAH1B3, PAX9, PCBP2, PCDH7, PCNA, PDCD4, PDCD7, PDHB, PDIA6, PDLIM1, PER2, PERP, PFKP, PGAM1, PGK1, PGLS, PHB1, PHB2, PHGDH, PHLDA3, PHYHD1, PIK3IP1, PITX1, PKM, PKP3, PLEKHA5, PLP2, PLPP2, PLRG1, PMPCB, PNISR, POLD4, POLR1D, POLR2G, POSTN, PPIA, PPIC, PPP1CA, PPP1CC, PRDX2, PRDX3, PRDX6, PRKAA2, PRKCSH, PRNP, PRR15, PRSS23, PRXL2A, PSMA2, PSMB7, PSMC5, PTGES2, PTMA, PTMS, PTN, PTPRS, PTPRZ1, PYCARD, RAB13, RAB25, RAB34, RAB38, RAB4A, RACK1, RAD23A, RASSF6, RBMX, RCN2, RGS12, RHOC, RIPK4, RNASEH2B, RNF7, RNH1, ROGDI, RPL10, RPL10A, RPL11, RPL12, RPL13, RPL13A, RPL14, RPL15, RPL17, RPL18, RPL18A, RPL19, RPL21, RPL22, RPL23, RPL23A, RPL26, RPL27, RPL27A, RPL28, RPL29, RPL3, RPL30, RPL31, RPL32, RPL34, RPL35, RPL35A, RPL36, RPL37, RPL39, RPL4, RPL41, RPL5, RPL6, RPL7, RPL7A, RPL8, RPL9, RPLP0, RPLP1, RPLP2, RPP25L, RPS10, RPS11, RPS12, RPS13, RPS14, RPS15, RPS15A, RPS16, RPS17, RPS18, RPS19, RPS2, RPS20, RPS21, RPS23, RPS24, RPS25, RPS27A, RPS28, RPS3, RPS3A, RPS4X, RPS5, RPS6, RPS7, RPS8, RPS9, RPSA, RPSA2, RSL1D1, RSL24D1, RTRAF, S100A16, S100A2, SDC1, SDHD, SEMA5A, SEPTIN7, SERBP1, SERPINB13, SERPINB3, SERPINB4, SERPINB7, SERPINF1, SET, SH3YL1, SLC15A2, SLC1A5, SLC25A3, SLC25A5, SLC25A6, SLITRK6, SMC2, SNCA, SNRPD2, SNX17, SNX31, SORD, SOX15, SOX2, SPINT1, SPOCK3, SPRY1, SRGAP3, SRSF9, SSBP2, ST6GALNAC1, STEAP1, STIM2, STOML2, SUCLA2, SULT2B1, SUMO2, SYF2, SYNGR1, SYTL1, TACSTD2, TADA3, TALDO1, TCF4, TECR, TEX264, TFAP2A, TFCP2L1, THOC3, TIMM9, TLE5, TMEM123, TMEM14C, TMEM205, TMEM40, TNC, TNFAIP8, TNFRSF18, TNFRSF21, TNFSF10, TNNT3, TNS4, TOB1, TOMM22, TP53I13, TP63, TPI1, TPM2, TPT1, TRABD, TRADD, TRAP1, TRIM29, TRIP6, TSC22D1, TSC22D3, TSEN34, TSHZ2, TSKU, TSPAN8, TSPO, TUFM, TXN, TXN2, TXNIP, TXNL1, UACA, UBA52, UBE2E3, UBXN1, UQCC2, UQCRB, UQCRC1, UQCRC2, UQCRH, UXT, VAV3, VDAC2, VILL, WIPI1, XRCC5, XRCC6, YBX1, ZBTB44, ZFP36L1, ZFP36L2, ZFYVE21, ZNF385A, ZNF428, ZNF703, ZNF706
Column: NIHMS1624031-supplement-1624031_Supp_Tab4.xlsx-Cluster_5-Proximal_Basal
Caption: SCN7A and glutamate receptor GRIA1 suggest alveolar fibroblasts are excitable cells with glutamatergic input (**Supplementary Table 4**)

Genes (469): A4GALT, ABRACL, ADAM15, ADH1C, ADH7, ADORA2B, AGR2, AKR1A1, ALDH1A1, ALDH2, ALDOA, ALKBH7, ALOX15, ANAPC11, ANXA1, AP1S1, AP2M1, AP2S1, APEX1, APRT, AQP3, AQP5, ARHGDIB, ARPC1A, ARPC2, ARPC3, ASS1, ATP1B3, ATP5F1A, ATP5F1B, ATP5F1C, ATP5F1D, ATP5MC2, ATP5MC3, ATP5PB, BAG1, BBLN, BEND5, BEX4, BHLHE40, BID, BRK1, BTF3, BTG1, C12orf57, C19orf33, C1QBP, C9orf152, CALML3, CAMK1D, CAPN1, CAPNS2, CCND1, CCNI, CCNO, CCT2, CD82, CD9, CDKN1A, CEP15, CHCHD10, CHL1, CHMP4B, CHP2, CHST9, CLCA2, CLCA4, CLDN1, CLDN10, CLDN4, CLEC2B, CLIC1, CLNS1A, CMPK1, CMTM7, CNBP, CNOT2, COX4I1, COX5A, COX5B, COX6A1, COX6B1, COX6C, COX8A, CRABP2, CRACR2B, CSTA, CSTB, CTSB, CTSC, CTSD, CXCL1, CXCL8, CYBA, CYC1, CYP1B1, CYP2F1, CYP2J2, DAPL1, DDIT4, DECR1, DGUOK, DHRS3, DHRS9, DNAJB1, DNAJC4, DPYSL3, ECE1, ECH1, ECHS1, EEF1A1, EEF1B2, EEF1D, EEF1G, EEF2, EHF, EI24, EIF3D, EIF3E, EIF3F, EIF3H, EIF3I, EIF3K, EIF3L, EIF3M, ELAPOR1, ELF3, EPAS1, EPHX3, ERN2, ETHE1, EYA2, F3, FABP4, FAM107A, FAM162A, FAM3B, FAM3C, FAM3D, FBL, FBLN1, FIBP, FKBP1A, FMO2, FOXN3, FRS2, FTL, FXYD3, GADD45A, GALNT1, GALNT6, GAPDH, GCHFR, GDI2, GJB2, GLTP, GLUL, GPR87, GPX1, GPX2, GRAMD2B, GRN, GSN, GSTK1, GSTP1, GSTZ1, H1-0, H2AZ1, HADHB, HCAR2, HEBP2, HES1, HES4, HEY1, HIGD2A, HINT1, HMGA1, HMGB3, HMGN1, HNRNPA1, HNRNPA3, HPGD, HS3ST1, HSPA1A, HSPA1B, HSPB1, HSPD1, IDH1, IER3, IFI16, IGBP1, IGFBP3, IGFBP4, IL1RN, IMPDH2, INSR, IP6K2, ITM2C, JPT1, KLF3, KLF4, KLF5, KLK11, KRT10, KRT13, KRT17, KRT19, KRT23, KRT5, KRT6A, KRT8, LAD1, LARP6, LAYN, LDHB, LGALS7B, LIMA1, LIME1, LMO4, LRATD1, LSM7, LY6D, LY6E, LYPD3, LYPD6B, LYPLA1, MAGED2, MARCKS, MARCKSL1, MDH1, MDH2, MDK, MDM2, MFF, MGST1, MGST2, MLF2, MRPL18, MRPL37, MRPS12, MZT2A, NACA, NAPRT, NBDY, NCOA4, NDRG2, NDUFA8, NDUFS4, NDUFS5, NDUFV1, NECTIN1, NECTIN4, NET1, NFIA, NHERF1, NHP2, NME1, NOP53, NPM1, NSG1, NUCB2, NUDT8, OAS1, OAT, OCIAD2, OVOL1, PABPC1, PAFAH1B3, PDCD4, PDHB, PDIA6, PERP, PFN1, PGAM1, PGLS, PHB1, PHLDA1, PHLDA3, PITX1, PKM, PLAU, PLAUR, PLEKHA5, PLEKHS1, PLPP2, PMAIP1, POLD4, PPA2, PPP1CA, PPP1R15A, PRDX2, PROM2, PRR15, PRSS23, PSCA, PSMC5, PTPRR, PTRHD1, PYCARD, RAB10, RAB13, RAB25, RAB34, RAB3IP, RAB5C, RAC1, RACK1, RBM3, RHOC, RHOV, RIPK4, RNASET2, RND3, RPL10, RPL10A, RPL11, RPL12, RPL13, RPL13A, RPL14, RPL15, RPL18, RPL18A, RPL19, RPL21, RPL22, RPL23A, RPL24, RPL26, RPL27, RPL27A, RPL28, RPL29, RPL3, RPL30, RPL32, RPL34, RPL35A, RPL36, RPL39, RPL4, RPL41, RPL5, RPL6, RPL7, RPL7A, RPL8, RPL9, RPLP0, RPLP1, RPS10, RPS11, RPS12, RPS13, RPS14, RPS15, RPS15A, RPS16, RPS17, RPS18, RPS19, RPS19BP1, RPS2, RPS21, RPS23, RPS24, RPS27A, RPS28, RPS3, RPS3A, RPS4X, RPS5, RPS6, RPS7, RPS8, RPS9, RPSA, S100A11, S100A14, S100A16, S100A2, S100P, SACK1A, SDC1, SDHB, SERBP1, SERF2, SERINC2, SERPINB13, SERPINB3, SERPINB4, SERPINB5, SERPINB7, SERPINF1, SFN, SH3BGRL3, SLC1A5, SLC25A3, SLC25A39, SLC25A5, SLC25A6, SLC27A2, SLC35E3, SLITRK6, SNCG, SNRPB, SNRPD2, SNX3, SORD, SORL1, SOX2, SPINT1, SPINT2, SQSTM1, ST14, ST6GALNAC1, STAP2, STEAP1, SULT2B1, SYNGR1, SYTL1, TACSTD2, TCF4, TIMM13, TIMP1, TLE5, TMED2, TMED3, TMEM134, TMEM205, TMPRSS4, TNFAIP3, TNFAIP8, TNFRSF21, TNFSF10, TOMM22, TOMM40, TPI1, TPT1, TRAF4, TRIM7, TSHZ2, TSPAN1, TSPAN8, TSPO, TUFM, TXN, UAP1, UBA52, UBE2E3, UPK1B, UQCC2, UQCRC1, UQCRC2, UQCRFS1, UQCRH, VAV3, VDAC1, VILL, WASF2, WFDC2, YBX1, YEATS4, YWHAB, YWHAZ, ZFP36L1, ZFYVE21, ZNF428, ZNF706
Column: NIHMS1624031-supplement-1624031_Supp_Tab4.xlsx-Cluster_6-Differentiating_Basal
Caption: SCN7A and glutamate receptor GRIA1 suggest alveolar fibroblasts are excitable cells with glutamatergic input (**Supplementary Table 4**)

Paper: PMC7704697 (part 4 of 30)
